Paper: PMC5460863
Source: Rummagene, which extracts columns of genes from supplementary tables. Genes are given as human symbols even where the study used another organism, and not in the table's order.

Column: pone.0179170.s001.xlsx-Level_1-Gene_HGNC
Caption: commercially-available, FDA-approved drug by predefined rules, with a median of three targets (range 2–11). **S1 Table**  Summary of potentially actionable genomic alterations.Detailed information on potentially therapeutically actionable alterations identified in 12 SCLC tumors.(XLSX)  Click here for additional data file
Genes (45): EGFR, ATRX, KIT, MN1, NF1, FGFR1, DDR2, BACH1, CDKN2A, TET2, ERCC5, PMS2, MET, LCK, SMO, BRIP1, FAN1, TOP2A, PTEN, HDAC7, SLCO1B3, PDGFRA, PARP1, STAG2, ROS1, PTCH1, RPN2, ERBB4, CCND2, NF2, BRAF, LIG4, ABRAXAS1, CDK4, HDAC3, NEDD9, RRM1, IDO1, ASNS, DUT, MLH1, WRN, ARID1A, FLT3, PIK3R1
